Gene lists read by software from the paper's tables and supplementary files (Rummagene). Names were converted to human gene symbols, whatever the organism studied; row order is not kept.

Genes (70): MFN1 SLC46A1 DARS2 POLRMT ATP5F1C GOT2 PINK1 MTR GPX6 SLC4A1 PIPOX MRPL36 MRPL39 ACADM PSMD6 TOMM70 NUDT19 LDHB PYGL ENO3 MRPS12 COX17 SHMT1 CNDP2 TIMM13 LZTFL1 PGAM1 FDX1 GSS NDUFA10 RXRA SDHC SLC3A1 GFM2 CETN2 COQ7 HMGCLL1 HSD17B4 MRPL37 SLC22A2 SOD2 ACADL GLDC MMUT NARS2 MRPS10 VDAC1 GSTT2 ISCU NDUFB6 SLC2A5 AACS TACO1 ATP5F1D PDPR GYS2 DLST SQOR MRPL38 FXN AKR1A1 PANK3 MDH2 MOCS2 GSR MOGAT1 ECI2 NAXD ACSM1 COX4I1
Column: Table1.xlsx-Table_S4-Unnamed_11
Caption: Click here for additional data file

Genes (71): DARS2 MPC1 SDHD ATP5F1C AKR1A1 ISCU LZTFL1 MAP1LC3A PANK3 TECR TIMM13 UBC HNMT PSMD6 PDPR TUBA4A AS3MT LCLAT1 AACS PANK1 CROT SLC4A4 HADHB MOCS3 SUOX MGST3 DLST GSTT2 PGAM1 SLC67A1 HSCB SLC8A1 ETFA HADH NDUFB10 UGP2 SQOR NUDT2 FDXR ACAT1 RXRA COQ5 IARS2 SOD3 AGXT2 MRPS10 PGAM2 HSD17B4 MRPL38 MOCS2 PDK3 ACADM UBA52 SOD2 NDUFA10 HYKK TARS2 CSAD SLC4A1 MRPL34 COQ6 GDE1 MRPL39 BCKDHB ENO3 MFN2 MRPL37 NNT MRPS11 CNDP2 GOT2
Column: Table1.xlsx-Table_S4-Unnamed_12
Caption: Click here for additional data file

Genes (76): AACS FXN ETFB ENO3 MFN1 ETFA TOMM70 PDHB PANK3 HYKK SHMT2 SLC22A1 TIMM10 TARS2 MRPL37 NDUFA12 PGAM2 MPC1 ALDH3A2 MCEE PSMD5 GSTT1 COQ5 UBC MCCC1 MOCS3 MPC2 SLC25A26 SLC23A1 NNT SLC25A21 ACADS MRPL36 LCLAT1 MRPL39 MRPS12 ATP5F1C RXRA CYBA CROT IARS2 CSAD HARS2 SLC22A12 TXN2 ACOX3 HADH ACSM5 HSCB PANK1 SDHA SOD3 VDAC1 GOT2 ATP5PF PRKN GSTP1 SUOX FTCD HADHA PDP2 ACAT1 MRPL34 MRPL35 BCKDHB GSTT2 GSTZ1 ACMSD TUBA4A GYS2 PGK1 TIMM50 TFAM NSDHL SLC8A1 SLC4A4
Column: Table1.xlsx-Table_S4-Unnamed_13
Caption: Click here for additional data file

Genes (76): SLC8A1 IYD MPC1 MCEE ETFA ALDH7A1 TFAM AACS GNPAT MED14 MRPL36 GGCT ENO3 NDUFB5 SCP2 ACADL CDO1 ACSM5 PDK3 TIMM50 PDP2 OPLAH IFT88 NDUFB11 AURKAIP1 UBC TXN2 SLC67A1 UGP2 SOD1 ISCU MRPL35 ALDOC SLC23A1 MRPL37 HSPD1 MRPL34 SDHB SLC2A8 HARS2 SUOX MFN2 PRKN BSG CROT SLC22A12 ATG12 SOD2 PGK1 TARS2 GSTT2 SLC17A5 MRPL38 ECSIT PPM1K YARS2 SLC22A8 PGM2 MRPL4 ATP5MC3 DLAT ETFB ALDH3A2 CNDP2 PGAM2 AMT MRPS10 MTR MPC2 PSMD4 PANK1 ACADS HYKK TIMM10 ACMSD SLC12A6
Column: Table1.xlsx-Table_S4-Unnamed_14
Caption: Click here for additional data file

Genes (76): SLC22A7 PCK1 CRAT SOD3 FDXR MRPL37 HSPD1 NDUFB5 GSTZ1 VDAC1 ATP5MC3 SLC25A10 ATG12 MPC2 PCCA CNDP2 ATG5 CS ETFB NADSYN1 NUDT7 PSPH CHCHD4 BSG SLC22A12 DLD GLYAT MRPL39 GNPAT AMDHD1 DLST SLC12A6 PSMD4 ECSIT ALDOC YARS2 SLC38A3 GCLC ACADSB SLC25A26 DAP3 CARS2 MRPL34 PDK3 SOD1 SLC23A1 PGK1 MFN1 GSTT1 NDUFB4 PDK2 ACSM5 ACADL PSMD5 UBC PRDX3 MRPL35 TFAM PIP4K2C MTR MED14 AFMID UQCRFS1 SUCLA2 ATP5PD HYKK MRPL42 MRPL4 SLC67A1 PGM2 MCEE SHMT1 HARS2 MPC1 MRPL32 AURKAIP1
Column: Table1.xlsx-Table_S4-Unnamed_15
Caption: Click here for additional data file

Genes (76): DAP3 BSG NUDT7 NADSYN1 MAT2B HSD17B10 PRDX5 GSTZ1 ATP5F1B GPHN TFB1M FARS2 TST MRPL42 SLC16A7 GGCT SLC17A1 PSMD5 TIMM50 NAMPT SLC17A5 TPI1 AASS PDHB PCCB UQCRFS1 IYD SLC25A10 CARS2 AFMID NNT ALDOB MPC2 MRPL36 UNC119B SUCLA2 PRDX6 GCLC ATP5PB UBA52 IDH3B MFN2 TXN2 GAMT ATG5 GSTT1 ALDOC SLC25A17 ECSIT TOMM6 PCK1 ATP5MC3 NDUFA10 PDK2 AURKAIP1 MRPL34 SLC38A3 COX8A MCEE MTR ESD YARS2 ACADL SLC25A21 MRPL35 PRDX3 PHKG2 MRPL2 PDK1 PIP4K2C SLC67A1 PCCA MRPL4 CHCHD4 MLYCD NDUFB4
Column: Table1.xlsx-Table_S4-Unnamed_16
Caption: Click here for additional data file

Genes (74): AMACR ECSIT SLC17A8 PCCB EPM2A ARL6 GLUL SLC17A1 PRDX5 MRPL34 IDH3B CARS2 GSTA1 NNT GGCT CHCHD2 SLC25A10 TOMM5 GOT1 TST PDK1 GCLC SOD1 SLC25A21 SLC25A17 DAP3 TXN2 ACADL ACAT1 HSPD1 PCK1 PGK1 MRPL37 PSMD3 NDUFA10 MRPL2 CPT2 NDUFB3 GLYAT FLAD1 SLC12A7 UQCRFS1 SLC39A5 ALDOB NAMPT ACAD11 ACADM FDXR BSG MRPL35 GPHN CBS ATP5MG ACAD9 MLYCD SLC39A8 MRPL32 LIAS MRPL42 MCCC2 MTR CHCHD1 UNC119B VDAC1 PDK3 PAPSS2 PCBD1 MED13 PDHX ATP5F1B COX8A CCS EARS2 NADSYN1
Column: Table1.xlsx-Table_S4-Unnamed_17
Caption: Click here for additional data file

Genes (77): CHCHD1 SLC16A7 UNC119B CPT2 PGM2 MDH1 MRPL18 OGDH ACAD10 SAMM50 ARL6 CHAC2 PTGDS IDH3B HADH D2HGDH PRDX3 PPARD MRPL35 TPI1 ACAD9 MRPL34 NDUFC2 ALDOB CBS PSMD3 GLUL NDUFB2 ACADL COX8A NDUFB3 PRDX1 SLC12A7 MRPL3 MLYCD RFK GCLC LRAT GLYAT SDHC FARS2 ME1 ATG5 MRPL2 THTPA CNDP2 CCS BCKDK CHCHD2 SOD1 PCBD1 SCP2 ADI1 DLAT ACADM CHCHD4 ACACB MAT2B UQCRFS1 AMACR GSTA3 PSPH MRPS28 PDHX MRPL32 SLC39A8 UBA52 SLC38A4 SLC12A6 DDO PCK1 ACAD11 SLC25A12 PRODH GPHN PDK3 MRPL4
Column: Table1.xlsx-Table_S4-Unnamed_18
Caption: Click here for additional data file

Genes (78): MLYCD NDUFC1 SLC12A6 SLC37A4 SLC34A3 PCK1 ACAD9 OPLAH MRPL2 MRPS28 ACAD10 ALDH6A1 SLC38A3 TOMM6 ARL3 DLAT TOMM5 MDH2 PSPH AASS SUCLG2 ACAD11 GRPEL1 HADH NDUFC2 OGDH ADI1 MRPL42 PAPSS1 GPHN PRODH SLC25A12 COX8A MDH1 PIP4K2C SDHD NDUFB2 PRKAG3 GSTA3 HAGH SLC38A4 SLC39A5 SDHC SLC25A11 ACOX2 FLAD1 DHTKD1 ATP5F1B FDXR PRDX5 GGT1 PRDX1 ME1 GAMT CD36 HGD D2HGDH CTH CAT FPGS GOT1 ECSIT PRDX3 CUBN SAMM50 MRPL18 PAPSS2 MRPL41 SUCLG1 MRPL35 ARL6 CHCHD1 THTPA MRPS27 SCP2 ESD CPT2 MAT2B
Column: Table1.xlsx-Table_S4-Unnamed_19
Caption: Click here for additional data file

Genes (77): ESD GNMT MRPS27 SLC39A8 GSTA1 ACO2 FLAD1 HGD GCLM SLC36A1 SLC12A7 SLC17A1 HAGH SUCLG2 NDUFC2 CHCHD2 TRMT112 SDHC ATG5 MRPL1 ACOX2 ECSIT ME1 DLAT MRPL18 MCCC2 PIP4K2C NDUFV3 MRPL32 MRPL3 LDHD SDHA GRPEL1 SLC34A3 CCS AASS SLC25A11 CNDP2 XYLB PAPSS2 SLC37A4 SLC25A12 NAPRT ACAD11 STARD4 SUCLG1 MRPL16 MCCC1 ACAD10 ETHE1 NFS1 ARL3 CD36 MDH2 MRPS24 CTH MRPL4 FBP1 SDHD MRPS28 CAT ACOX1 PGAM2 NAMPT LRAT ACAD9 PDK2 CUBN TMLHE DLD MDH1 NOX4 GAMT NDUFC1 ACADM PRDX5 EPM2A
Column: Table1.xlsx-Table_S4-Unnamed_20
Caption: Click here for additional data file

Genes (72): LDHD SAMM50 SDHA PAPSS1 TOMM6 MRPL41 NDUFV2 XYLB MRPL42 DLD MDH2 NOX4 ACOX1 MRPS27 CCS SLC12A3 CHAC2 SLC12A7 ACAD11 PDK2 GRHPR CD36 SDHD ACADS GOT2 TIMM17A ACADM ABHD10 PDHX MCCC2 CHCHD1 AADAT AGL SLC12A6 ACAD10 AUH ALDOA SLC25A11 SDHB CNDP2 ETHE1 CUBN ACO2 SUCLG1 PDK1 NAPRT FBP1 FLAD1 MLYCD NUDT12 SLC18A1 SLC25A10 HGD SLC36A1 NDUFC2 NDUFV3 MRPS24 GAMT DIO1 MRPL16 MRPL15 CYCS EHHADH SDHC SLC25A13 PRDX1 RFK TPI1 MRPS22 ARL3 ACOT8 MRPL2
Column: Table1.xlsx-Table_S4-Unnamed_21
Caption: Click here for additional data file

Genes (71): MRPS22 PDK2 ACAD11 ACADS PIPOX NDUFC1 EHHADH ABHD10 PRDX1 FBP1 SDHB XYLB MRPL3 ACO2 UGP2 AGPS AADAT SLC25A11 IDH3A STARD4 PDHX SDHC PIP4K2C IVD GRPEL2 DAO SLC34A3 SLC25A10 GAMT GCLM MRPS23 SLC12A3 MRPS24 PDK1 HADH MRPL14 SDHD PHKB MRPS28 NDUFV2 MRPL1 DLD PMPCB MDH1 MRPL12 GSTK1 MCCC2 MRPL4 CAT CYCS SLC6A19 RFK ACADM NDUFV1 HGD FPGS MRPL16 SDHA GGT1 COX6B1 SLC18A1 CPT1A SLC37A4 PAPSS1 PGAM1 GAPDH AS3MT DECR1 MRPL2 PGAM2 GRPEL1
Column: Table1.xlsx-Table_S4-Unnamed_22
Caption: Click here for additional data file

Genes (71): SECISBP2 MRPS22 XYLB CDO1 MRPL2 VKORC1 SCO1 SLC25A13 SDHA GCLM PIPOX GOT2 MDH2 PDHX HADH CHCHD1 IDH3A LDHD SLC15A2 NDUFA9 SLC36A1 HGD MRPL42 PPARD MRPS23 SLC34A3 CAT DLD NUDT19 KMO AGPS ACOT8 GAMT MRPL15 NOX4 ACAD11 SDHD MRPL13 FAH TIMM17B SLC12A7 TSFM COX6B1 FBP1 SDHB MAT2A BPGM GSTK1 FPGS AS3MT NDUFV1 MCCC1 CUBN MRPL14 STARD5 MRPL49 NDUFC1 BBS7 MRPL40 SLC6A19 SULT1C2 AGL ACAD10 MRPS26 TIMM17A DECR1 PDK1 DBT UGP2 GAPDH NAMPT
Column: Table1.xlsx-Table_S4-Unnamed_23
Caption: Click here for additional data file

Genes (71): PDHX SCO1 HACL1 PPARD MLYCD SLC12A2 SLC25A13 SLC15A2 SACM1L PGAM2 AS3MT NDUFA9 MRPS27 GSTK1 MRPL49 ESD DLD HADH UQCRC1 MRPS23 GRPEL2 ENPP1 MRPL3 GAMT SLC13A2 SLC6A15 MRPL2 IDH3A PMPCB NOX4 SDHA CUBN NDUFAB1 KMO STARD4 PMPCA PGAM1 ACSL1 MRPS21 PHKB PDHA1 SLC18A1 ACAD10 SLC6A18 UGP2 GCAT CDO1 NINL SDHD MRPL1 CYCS MCCC1 DIO1 NUDT19 FAH ACADS MRPL40 MRPS28 COX6B1 MRPL12 NAMPT MRPL15 SLC36A1 PFKL MAT2A MRPS26 BCAT1 SDHB MRPL10 CPT1A NDUFA8
Column: Table1.xlsx-Table_S4-Unnamed_24
Caption: Click here for additional data file

Genes (69): TIMM17B HIBCH DLD OGDH ACAD10 MDH2 ETHE1 NDUFS8 ENPP1 PDHA1 ACP5 MRPS21 TSFM DIO1 MRPL47 MRPS27 LRAT CHAC2 SLC6A15 MRPL2 GSTK1 MRPL1 CHCHD1 ATP5PB MRPL40 P4HB NCOA1 NDUFA8 SLC6A18 MRPL12 COX6B1 CYCS AMN SLC6A19 SLC6A12 SACM1L CYC1 STARD5 UGP2 SLC30A6 GOT2 MRPL13 MLYCD GSTZ1 SLC19A3 ACADS SDHA SLC34A1 BPGM NDUFA7 MRPS24 SLC34A3 SUCLG2 MRPL11 MRPL49 ESD NUDT12 TIMM17A STARD4 ACOX3 SLC12A3 GNPDA1 UQCRC1 ACSL3 KMO ACOT8 AGL MAT2A CUBN
Column: Table1.xlsx-Table_S4-Unnamed_25
Caption: Click here for additional data file

Genes (67): NDUFS7 SLC12A1 ACOX3 PMPCA PIPOX HSPA9 GNPDA1 SDHB SLC36A1 MRPS21 SUCLG2 SLC34A1 ACP5 MDH2 ACSL3 BPNT1 NDUFS8 MRPL9 CUBN CPT1B MCCC2 HAO2 MAT2A MRPS25 BCAT2 MRPS28 PMPCB IDH3G PHKA1 MCCC1 MRPL40 PSME4 MRPS26 ATP5PB MRPL47 CHAC2 MRPL48 NCOA1 P4HB ACSL1 ALDH4A1 FADS1 TIMMDC1 SLC13A2 PGAM2 SLC6A15 MRPL13 ATP5F1B NUDT12 DLAT SLC6A12 MRPL10 ACADS ESD MRPS24 NDUFA7 GSTZ1 ALDOC SUCLG1 SLC13A3 HIBCH ACOT8 STARD4 MRPL1 PNPO STARD5 SLC6A19
Column: Table1.xlsx-Table_S4-Unnamed_26
Caption: Click here for additional data file

Genes (63): NADK MRPS22 TIMMDC1 SLC6A19 GGT1 G6PC1 SLC6A12 IDH3G PHKB MRPS28 TIMM8B NCOA1 UQCRC2 MCCC2 CUBN MRPL47 SLC34A1 MRPL10 CYP27A1 COX6B1 KMO TIMM17B PIPOX HAO2 ALDH4A1 DLD ACSL3 LRAT MRPS27 SLC30A6 TSFM BPNT1 CRAT ALDOC CPT1B ADHFE1 SDHB UPB1 SCO1 NDUFA6 TTC21B MRPL48 ALDH9A1 MRPS7 APOA4 ESD CPT1A NDUFS7 MRPL11 QDPR STARD5 SUCLG1 MRPL1 SLC25A10 CHCHD1 CYC1 ACOT8 MRPS25 BCAT2 CHAC2 SLC12A1 SMS SLC15A2
Column: Table1.xlsx-Table_S4-Unnamed_27
Caption: Click here for additional data file

Genes (63): ALDH9A1 ADHFE1 SLC15A2 BPGM SLC25A10 IDO2 NDUFS8 GGT1 SCO1 MMUT CUBN NPHP3 MRPS23 MCCC1 NCOA2 MRPS28 SLC5A6 CRAT SLC13A2 BPNT1 PMPCA AASDHPPT SLC13A3 DGAT2 MRPL45 UROC1 MRPL9 IDH2 GCAT SLC6A15 ATP5F1B NDUFA5 NUDT12 NDUFA6 MRPS27 SREBF1 MRPS22 CHAC2 HSPA9 VKORC1 CPT1B QDPR STARD5 SLC27A2 AMN UQCRC2 CYP27A1 SLC16A10 ALDOB NDUFS6 KMO MKKS GSTK1 SLC12A1 TMEM126B UPB1 GNPAT MRPS24 MRPS7 MRPL48 MRPL11 COX6B1 DNAJC19
Column: Table1.xlsx-Table_S4-Unnamed_28
Caption: Click here for additional data file

Genes (63): ALDH7A1 MRPL45 SLC27A2 SDHC ALDOA UROC1 PHKA2 MTX2 GNPDA1 NDUFS5 ALDOB BPNT1 CYP27A1 TSFM GCAT CUBN SLC6A18 AMN NDUFS8 MRPS7 CYC1 NUBPL CHCHD1 SLC34A1 ETHE1 TTC21B DMAC2L NDUFS6 IDH2 MCCC1 MMUT NAXE ACOT8 MCCC2 TMEM126B GSTK1 NDUFA5 SLC6A12 SCO1 NUDT12 MRPS25 SECISBP2 MRPS23 MRPL49 GSTM1 GGT1 PPARGC1A ADCY9 HMGCS1 SLC13A4 MRPS24 PAH MRPL20 CYP2U1 SLC9A2 MRPS26 GNPAT TIMM8B SLC5A6 MRPS6 MRPS27 PHKA1 SLC6A19
Column: Table1.xlsx-Table_S4-Unnamed_29
Caption: Click here for additional data file

Genes (60): DMAC2L VKORC1 PSME4 RAB11FIP3 MRPS28 SLC5A9 MRPS25 GSTM1 CYP2U1 COX19 HPD GGT1 SLC9A3 SLC12A1 PRKCA GNPDA1 SCO1 GSS OGDH GNPAT MMUT MRPS18A MRPS27 CPT1A G6PC1 COASY MRPS22 SLC16A10 MRPL45 SLC30A2 NDUFA3 NDUFS7 ETHE1 GSTK1 MRPL49 NPHP3 SLC25A12 NUBPL MRPL46 AMN DNAJC19 PAH MRPS6 SDHD MCCC2 SDHC IDH3G SLC13A3 FDX1 MRPS26 ACOT11 NDUFS4 NDUFS5 UPB1 ALDOC ADCY9 HSPA9 MRPS24 ATP5F1B MCCC1
Column: Table1.xlsx-Table_S4-Unnamed_30
Caption: Click here for additional data file

Genes (59): UBA52 TSFM IDO2 ALDOC PSME4 GSTM1 MRPS18A DGAT2 MRPL46 SMS SLC5A9 NDUFS4 FBP1 ACOT12 TIMM8B SLC9A2 FDX1 SLC15A2 ACAD9 MRPS23 MCCC1 MRPS6 PPARGC1A NAXE MRPS21 MRPS24 PPARGC1B NDUFB10 SDHD GSTK1 MRPS5 TIMM44 MTX1 NDUFS7 GSS COX19 SDHA CYP2U1 NDUFS6 SLC5A6 SLC6A15 OGDH SLC25A10 MMUT MTX2 APOA1 SLC5A8 TTC21B SCO1 NDUFS3 MRPS27 PHKA2 AKR1A1 CUBN NDUFA3 G6PC1 MRPS22 SLC16A10 FAR1
Column: Table1.xlsx-Table_S4-Unnamed_31
Caption: Click here for additional data file

Genes (60): COASY ALDOB FDX1 IDH3G ACOT13 RAB11FIP3 SLC25A16 SDHB SLC13A4 AKR1A1 MTHFD1 NDUFA2 PRKD1 ACAD9 SMS DNAJC19 MRPS22 SLC25A10 SCO1 MRPS21 GLO1 NDUFS5 GSS MRPL46 MRPL47 UQCRC1 MTX2 SLC9A3 TIMM21 ABHD14B UGT1A1 MRPS5 APOA4 ALDH7A1 MRPL43 SLC34A1 SLC25A11 MRPL49 NDUFB10 ADCY9 NPHP3 NDUFS3 SDHA SLC15A2 MRPS25 IDO2 AMN UPB1 MRPS24 CYB5A GCDH ACOT1 SLC4A9 COX16 MRPS26 MRPS23 SLC9A2 NDUFS6 HMGCS1 BBS2
Column: Table1.xlsx-Table_S4-Unnamed_32
Caption: Click here for additional data file

Genes (61): SLC7A7 COX16 NDUFS5 PDP2 SLC25A12 MRPS5 MRPL53 LMBRD1 PPARGC1A ETHE1 GGCT AKR1A1 IDO2 NDUFB11 NDUFS2 MRPS22 NDUFS4 SLC30A2 ALDH7A1 MTHFD1 LIPT1 ACSL3 IDH3G MRPL47 NDUFA2 MRPL49 SLC5A9 NCOA3 RAB3IP GSS MCCC1 ALDOB SLC5A6 ATP5PF MRPS18A HPD CS ACOT6 SLC5A8 ACSL1 MRPS27 SDHB MRPL43 MTX1 SLC13A4 MMUT ACOT1 MRPL48 PFKM UBA52 UQCRC1 SLC2A13 NDUFA1 PPARGC1B FAR1 ABHD14B SLC9A3 MRPS23 AMN TIMM22 COX18
Column: Table1.xlsx-Table_S4-Unnamed_33
Caption: Click here for additional data file

Genes (64): FBP1 IFT122 PFKM PRKD1 MRPS18A SLC6A15 BBS2 MRPS23 MRPL50 UQCRC1 GLO1 GSTZ1 GGCT APOA4 SCO1 MRPS7 NDUFA1 SLC5A8 MRPL53 MRPL49 SLC9A6 FAR1 SUCLA2 RAB11FIP3 ALDH7A1 MRPS21 SLC25A12 COX18 PCCA SLC30A2 TIMM44 SHMT1 NDUFB11 MRPL48 NDUFS4 ACOT11 ABHD14B HPD ELOVL5 MRPL43 CS COQ2 ETHE1 NDUFS1 TIMM23 SLC25A13 AKR1A1 HMBS NDUFS2 SLC25A16 SLC4A9 ATP5PD DLD MTHFD1 PDP2 ADCY9 MMAA ELOVL7 SLC30A5 NAXE MRPS24 NDUFC2 MTX2 COASY
Column: Table1.xlsx-Table_S4-Unnamed_34
Caption: Click here for additional data file

Genes (63): SLC11A2 HMBS SLC6A15 MRPL53 SLC7A8 ELOVL2 RAB3IP MRPS21 NDUFC2 MRPL45 PCCB PRKD1 GGCT ACOT4 TIMM21 MRPL50 NDUFS3 MRPS18A PCCA SLC25A13 UQCRC2 MTHFD1 HPD MMAB MRPL49 UQCRH ABHD14B SLC5A9 GSTZ1 FBP1 PSME4 SLC25A11 SLC34A1 IDH3G NDUFC1 PDP2 UQCRC1 NDUFS1 GLO1 OGDH MRI1 GCDH SLC7A7 VDAC1 SLC4A9 UBA52 MRPS22 ACOT6 ACOT12 DLD COASY TIMM44 MRPS7 UGDH MRPL51 MRPL21 MRPL47 SUCLA2 MMUT SLC5A6 PPARGC1B CPT1B ATP5PF
Column: Table1.xlsx-Table_S4-Unnamed_35
Caption: Click here for additional data file

Genes (62): TPK1 SLC34A1 LIAS GGCT ACOT13 SLC7A7 NDUFC1 SAR1B PSME4 MRPL28 TIMM21 ATP5PF SLC2A12 MRPL45 ALDH7A1 MRPL22 MRPL50 PCCA SLC5A6 PAM16 GSTZ1 SLC7A9 SLC25A16 TMEM126B PTGES GCDH ATP5PD SCO1 MMUT COASY SLC30A5 AURKAIP1 FDX1 MRPL47 NDUFS8 NDUFS3 SUCLG1 ETHE1 MRPS6 ACOT11 MRPL48 UQCRC2 ACO2 UBIAD1 SUCLA2 UBA52 SLC9A6 MRPS23 GCLC MRPL51 MRPS21 NDUFS2 TFB2M LIPT1 OGDH PCCB BBS2 GFER ATP5MG SLC11A2 MRPS18A SLC25A11
Column: Table1.xlsx-Table_S4-Unnamed_36
Caption: Click here for additional data file

Genes (62): MTMR2 SLC25A16 PCCB NDUFS8 UBA52 MTHFD1 HAGH TIMM22 COQ2 MRPL48 NAXD MRPL51 SLC9A6 ACOT4 NDUFS2 SLC5A6 TMEM126B BCS1L SLC2A12 GCDH MRPL47 MCCC1 MRPS7 SLC6A13 MRPS21 MRPS6 SLC7A8 SLC9A8 IFT122 LDHB UGDH MRPL46 SLC25A12 LMBRD1 PSMD12 ACMSD OGDH MRPL49 GSTA3 GSTZ1 PEX11A UQCRC1 PSME4 SUCLG2 NAT2 AURKAIP1 SLC11A2 ACOT12 ESRRA MOCS1 UQCRH NDUFS7 NDUFB9 APOA1 ATP5PD NDUFS1 GAPDH FDX1 LIPT1 DAP3 CYCS MED28
Column: Table1.xlsx-Table_S4-Unnamed_37
Caption: Click here for additional data file

Genes (62): SHMT1 UQCRC1 HADHB MRPL45 SHMT2 ACOT1 DAP3 NDUFS1 UQCRC2 MRPL48 SLC7A8 MRPL46 SLC7A9 MRPS5 NR1D1 MTTP MRRF SLC2A12 MRPS35 UQCRH GCLC MMADHC SLC5A6 SLC25A10 SLC25A16 SLC52A3 LIPT1 UGDH FXN ACSL3 GCLM ACAT1 PSMD12 PFKM MRPS7 SLC26A7 MRPS18A TOMM70 SUCLG1 SAR1B AURKAIP1 COX19 MOCS1 NDUFAF6 SLC6A13 L2HGDH CEP89 TIMM44 RAB3IP FDX1 ATP5MG GSTA1 NDUFS7 ACOT13 GAPDH PI4K2A GFER ATP5F1B NDUFB9 ETHE1 MTHFD1 MRPL47
Column: Table1.xlsx-Table_S4-Unnamed_38
Caption: Click here for additional data file

Genes (61): SLC9A2 PFKM UQCRC2 ATP5F1E PEX11A HMBS SLC7A9 MRPL43 MRPS15 DYNC2I2 MRPL22 COQ2 NDUFS6 COX19 MMADHC LDHB SHMT1 SLC6A13 PCCA SAR1B MTMR2 MRPS21 VDAC1 IFT122 PSMD13 GCLM FAR1 NDUFB8 NAT2 HAGH TIMM21 ACSL3 CPT1B MRRF MRPL48 MRPS6 MRPS33 SLC25A10 DAP3 MRI1 SLC9A8 SLC26A4 MTHFD1 MRPL45 ATP5MG TMEM126B GCLC AFMID UQCRC1 MRPS5 NDUFAF6 ACO2 NAXD HADHA SLC5A6 PLA2G6 MRPS35 MMUT MRPS7 PSMD12 SLC25A13
Column: Table1.xlsx-Table_S4-Unnamed_39
Caption: Click here for additional data file

Genes (58): MRPL45 SHMT1 ATP5F1B CPT1B MRPS6 PCCA MMUT SLC9A2 SHMT2 DAP3 BCS1L GSTA3 ELOVL7 SLC26A7 NAXD NDUFB7 ACO2 NDUFAF7 SAR1B LPL SLC6A12 SLC25A13 MTTP GFM1 SLC9A8 SLC9A3 NEU2 ASL NAT2 NR1D1 PCCB MRPL47 MRPL18 NDUFS6 L2HGDH MRPS35 MRPL30 MRPL43 NAXE PEX11A ATP5F1D TOMM70 TMEM126B LIAS MRPS33 SLC26A6 TOMM6 NDUFB8 MRPL46 MRPL44 ACOT1 LDHB DLD SLC26A4 BDH2 MRPS7 PSME4 DMAC2L
Column: Table1.xlsx-Table_S4-Unnamed_40
Caption: Click here for additional data file

Genes (58): DMAC2L MRPS33 AHI1 ASMT MTMR4 COASY MMUT MRPL46 MRI1 MRPL53 NDUFB6 CPT1B MRPS6 SLC5A8 FDX1 LRP2 MRPS35 OAZ1 MRPL18 MRPL24 PTDSS2 SLC25A10 MTTP GSTA1 POLRMT GFM2 NDUFB7 SLC5A6 PRKD1 FAR1 COX19 SHMT1 MRPL44 COX14 NDUFAF7 PPARD MRPL48 SLC25A12 GFER MED29 VDAC1 MOCS1 MRPL45 MRPS5 SHMT2 PRODH ATP5F1E SLC9A3 SLC26A7 BDH1 NDUFS5 ACO2 PCCB SLC26A6 GSTA3 MRPS31 PEX11A ATP5F1B
Column: Table1.xlsx-Table_S4-Unnamed_41
Caption: Click here for additional data file

Genes (51): NDUFS5 CS NDUFAF4 INPP5F TMEM126B CYCS SHMT1 MRPS6 SLC5A9 MMADHC SLC5A6 MTTP SLC9A2 EEFSEC PLA2G6 MRPS7 SLC25A10 MRI1 NDUFB10 MED28 NDUFB9 MRPL50 SLC26A4 FXN CETN2 LIAS MMUT ATP5F1D MRPL46 GSTA1 UQCRC1 SLC5A8 UQCRC2 ACACB ACO2 ATP5F1E MRPL18 MRPS31 MRPS5 GCLM MRPL43 DLD PCCA NDUFV3 NDUFB6 OAZ2 COX19 MRPL22 MRPL16 MRPL53 MRPS33
Column: Table1.xlsx-Table_S4-Unnamed_42
Caption: Click here for additional data file

Genes (49): SLC26A4 MRPL16 MRPL43 SLC9A3 CYCS HSD11B1 MRPS5 PLA2G6 HADHB FAR1 NDUFB9 MRPL51 MED29 CEP89 PPARD MRPL38 ATP5F1D PRKD1 DARS1 LIAS NDUFS4 GCLM SLC25A12 UBIAD1 CYC1 MRPL46 NDUFAF4 ACACB NFS1 MRPL50 NDUFB10 COQ2 MRPS31 MRPL44 CYP2E1 MRPL45 COX11 ARSK MTIF3 ACOX1 NDUFB8 SLC25A13 ACMSD SLC5A9 OAZ1 SLC7A7 DHFR NDUFB5 MRPL18
Column: Table1.xlsx-Table_S4-Unnamed_43
Caption: Click here for additional data file

Genes (47): SLC7A7 NEU1 MRPS17 PDHA1 SLC25A16 COX16 MRPL15 MRPL51 COX14 ACAT1 BDH2 NAXD APOM NDUFAB1 HSD11B1 HADHA MRPS5 NDUFB7 FXN OAZ1 MED28 MRPS31 NDUFS4 NDUFV2 MED21 SLC5A8 MRPL39 MRPL53 ACMSD MRPL43 TOMM70 NDUFB4 UQCRC2 ADPRM NDUFB8 NFS1 SLC26A6 MRPS6 DYNLL2 AURKAIP1 MRPL44 TMEM126B SLC7A8 PDZD11 NEU2 PPCS MRPL16
Column: Table1.xlsx-Table_S4-Unnamed_44
Caption: Click here for additional data file

Genes (50): NDUFV1 PRKD1 MRPS9 NDUFB11 MRPL53 SHMT2 NDUFAB1 MRPL44 MRRF MRPL36 SLC7A8 SLC19A3 MRPS15 OAZ2 DAP3 NDUFV3 CYP2E1 NDUFS3 MRPS5 NDUFB3 MRPS30 SLC9A6 MED24 PDZD11 NDUFB7 MRPL46 VDAC1 IDO2 PTDSS2 INPP5J ACAT1 PPCS MRPL50 MTHFD1 TTR GOT1 MRPL15 SLC5A9 GPD2 HADHB TOMM5 HSD11B2 MRPL43 NDUFB10 MRPL16 AFMID AURKAIP1 BDH2 NEU2 NDUFB5
Column: Table1.xlsx-Table_S4-Unnamed_45
Caption: Click here for additional data file

Genes (48): DAP3 MRPS30 MRPL53 HSD11B2 PTDSS2 GFM1 UQCRC2 NDUFB4 SLC9A6 AMDHD1 MRPS35 SLC25A13 MRPL50 SLC7A9 MRPL43 SLC19A3 MRPS5 SDC2 MRPL37 ASL AGXT2 SLC7A7 MRPS9 NDUFB5 HPD HADHA MRPL51 INPP5F CYC1 PNPO MRPL12 NDUFB10 ACMSD NDUFAF5 PDHA1 TCN2 NDUFB6 ETFDH NDUFAF2 MRPL44 ACOT6 ACO2 BDH1 GPD1 MTIF3 SHMT1 PIP5K1B ADPRM
Column: Table1.xlsx-Table_S4-Unnamed_46
Caption: Click here for additional data file

Genes (46): BDH2 SLC9A8 TFB1M MRPL51 SLC19A1 NDUFB4 PCCB PRODH MRPL53 MRPL12 NDUFS3 AURKAIP1 SLC7A8 MRPS9 ARSG CYP2E1 PCCA SHMT1 GOT2 NEU1 COX16 NDUFV2 SLC7A9 NDUFB2 MRPL43 MRPL15 MRPL13 TOMM6 LPL ADHFE1 PTDSS2 UBA52 MRPS33 MRPL50 COX18 LZTFL1 SLC25A12 HPD ACAT1 GFM2 NDUFS2 MRPS35 IDO2 PNPO NDUFB5 AFMID
Column: Table1.xlsx-Table_S4-Unnamed_47
Caption: Click here for additional data file

Genes (46): MRPS30 COX18 NDUFS1 MRPS33 INPP5J NDUFAF3 EEFSEC GPC4 ACOT6 SLC25A10 SLC9A6 ACOX1 LRP2 MED24 NDUFB3 NDUFB4 AFMID MRRF FXN APOB ADPRM NADK ASL IDH2 NDUFV1 MRPL34 MRPL44 MRPS9 MRPL18 MRPL54 SLC9A8 TUBA4A NDUFAF2 NMNAT1 MRPL13 ACADSB PI4K2A NDUFB6 LPL ACOT4 AURKAIP1 CETN2 MRPL51 UQCR11 INPP5F MRPL50
Column: Table1.xlsx-Table_S4-Unnamed_48
Caption: Click here for additional data file

Genes (51): MRPL50 SIRT3 MRPS34 NDUFS2 PPARA ETFDH DARS1 NDUFB5 MRPS11 NDUFB3 MRRF AURKAIP1 MTF1 DECR2 MRPL54 MRPL53 MRPL18 ACOT4 TOMM5 AASDHPPT PIP5K1B SURF1 DAP3 PDHA1 RHCG QDPR MED21 HPD NDUFS1 IDO2 PCCB UQCR10 TMEM126B ATP5F1A MRPL35 LIPT1 MRPL12 BDH1 MRPL10 SLC25A10 ACACB MRPL51 PRODH SLC7A9 NDUFB11 LRP2 ASL CS ARSK SCAP BCO2
Column: Table1.xlsx-Table_S4-Unnamed_49
Caption: Click here for additional data file

Genes (50): NFS1 NDUFB3 PRODH PCCA NDUFB2 GPD2 SLC29A3 UBA52 ACOT6 COX18 MED21 ACOT4 PIP5K1B MRPL32 MRPL55 TMEM126B NDUFAF3 NDUFAF1 MRPS34 MRPS31 MRPS9 MRPS35 LDLR RHCG SAR1B AURKAIP1 CYB5A MRPL13 NDUFB5 ADHFE1 PPARGC1A DAP3 MRPL51 SLC9A8 LIPT1 ACACB ARSG ETFDH GLUD1 NEU1 MRPL53 SLC25A32 NDUFAF6 SLC19A2 PDHA1 MRPS12 COX5A MRPL10 EEFSEC SLC25A13
Column: Table1.xlsx-Table_S4-Unnamed_50
Caption: Click here for additional data file

Genes (50): SAR1B MRPL16 MRPS35 AURKAIP1 SLC25A10 MRPL11 NDUFS1 HPD NFS1 INPP5J NDUFAF1 ACOX1 PRKAG3 UQCR11 UQCRH AGXT2 NDUFB4 GPD1 CYB5A DARS1 CTRC APOB SLC29A3 MMAA DAP3 MRPS33 ETFDH NADK EEFSEC NDUFB2 MRPL55 MRPS31 HAO2 SLC22A4 MRPL54 ARSG ADHFE1 SEPSECS IDH2 TOMM6 GPD2 COX18 APOM MRPL38 UQCRQ PI4K2A SHMT2 MRRF MRPL50 AGPAT5
Column: Table1.xlsx-Table_S4-Unnamed_51
Caption: Click here for additional data file

Genes (48): PDHA1 NDUFB4 RHCG DECR2 COX14 GOT2 MRPL51 AASDHPPT MRRF SLC22A6 APOM MRPL18 MRPL10 NDUFAF7 MRPL11 MRPL4 UQCR10 PPARGC1B GPD1 MRPS35 PIP5K1B ATP5F1A NDUFB2 MTIF3 SLC22A4 UQCR11 DAP3 MMAB TTR TMEM126B MRPS33 MMAA PCCB MRPL58 SHMT2 MMACHC ABCB7 GRHPR DARS1 IDH2 MED21 MTRF1L ECHS1 NDUFAF6 MRPL16 MRPL39 UBA52 ACOT4
Column: Table1.xlsx-Table_S4-Unnamed_52
Caption: Click here for additional data file

Genes (48): SLC22A6 CS MRPL58 NDUFV3 ACOT1 ATP5F1A MRPS35 ATP5PF NDUFAF1 MRPS33 ABCB7 UQCRQ MRPL15 MRPL18 PDHA1 CYB5A TPK1 AURKAIP1 DAP3 SLC22A5 MRPL55 NDUFAF4 ARSG ARSB ACOT4 PCCB NDUFB3 COX5A GPD2 PPARGC1A MRPL36 MRPL42 NDUFAF6 UQCR10 PTCD3 MRPS34 PRKAA2 TTR TFAM MMAB ACADSB SHMT1 SLC22A4 GOT1 SLC29A3 LIPT1 ALDH6A1 PPCS
Column: Table1.xlsx-Table_S4-Unnamed_53
Caption: Click here for additional data file

Genes (48): DECR1 HMGCLL1 SLC26A1 MRPS35 SLC19A3 NDUFAF7 NDUFAF6 COX5A EXOC6 MRPL11 UQCR11 GPD1 SLC22A6 GCLC PLA2G6 MRPS34 MRPL18 PDZD11 NDUFB3 MRRF AGXT2 MTMR2 PPARA QDPR PTCD3 ACOT6 TPK1 SLC22A5 UQCRH CYC1 NDUFAF2 PPCS DECR2 MMAA PEX11A SLC22A4 LIPT1 SHMT1 ETFDH HAO2 MRPL3 UQCRQ SLC52A3 MRPS33 MRPL22 MRPL37 MRPS30 MRPS31
Column: Table1.xlsx-Table_S4-Unnamed_54
Caption: Click here for additional data file

Genes (49): PPARGC1A DHFR SLC52A3 NDUFV2 ACADSB NDUFAF4 GLUD1 HMGCR MRPL30 MMAB UQCRH ATP5PD SLC26A1 ETFDH SLC47A1 HS3ST3A1 MRPL12 MRPS33 PDZD11 GOT2 DAO MTMR2 MRPS31 NDUFAF7 TFB1M AURKAIP1 MRPL22 COX11 OGDH PCCB MRPL16 CHKB SLC19A3 MRPS34 MTRF1L ACOT4 PLA2G6 PPARA MRPL58 NDUFB2 SLC5A2 MRPL2 SLC22A6 UQCRQ COX14 PPARGC1B PNPO SLC22A5 MRPL18
Column: Table1.xlsx-Table_S4-Unnamed_55
Caption: Click here for additional data file

Genes (48): SLC47A1 ADI1 ACADSB MRPS34 TCN2 MTIF2 SLC19A3 MTIF3 NDUFV3 TPK1 HAO2 PTCD3 MRPL30 SLC5A2 ARSB NDUFAF5 SLC5A3 DHFR GPC4 PPARD PNPO AZIN1 MRPS31 SLC26A1 NDUFAF4 ATP5PF SEPSECS UQCR10 FA2H ACOT1 ACOT4 PPARA MRPL13 NDUFB2 MRPL16 NDUFV1 COX14 SAR1B MRPL34 NDUFAF7 CYCS MRPL1 DAP3 SLC22A5 HSD17B12 SLC35D1 COX11 MRPL18
Column: Table1.xlsx-Table_S4-Unnamed_56
Caption: Click here for additional data file

Genes (46): NDUFV3 NDUFAF1 MRPL35 SLC35D1 SLC5A3 PNPO MRPS35 SLC43A2 TCN2 MRPS34 PAH GPC4 ATP5PF MRPL15 SHMT2 MRPL54 NCEH1 MRPS31 FDFT1 TNFRSF21 SLC26A1 UQCR11 MRPL16 QDPR BCO2 BBS7 AGPAT5 SLC47A1 SLC52A3 MRPL14 ACOT6 MRRF OAZ1 NDUFAF4 DECR1 PPARGC1B NDUFAF2 GRHPR COX5A COX14 NDUFAF5 MRPL22 CYC1 NMNAT1 AGPAT1 NDUFA9
Column: Table1.xlsx-Table_S4-Unnamed_57
Caption: Click here for additional data file

Genes (45): SLC25A32 OGDH UQCRH PPT2 NDUFA8 ATP5PD MRPS33 NMNAT1 MRPL32 ECHS1 CHKB BCO1 ACO2 GPC4 ARSB SLC43A2 MRPS31 MRPS30 ALDH6A1 MMACHC UQCR11 SLC35D1 DAP3 MRPL15 SLC22A2 ABCB7 MTIF3 NDUFAF2 PPARA DECR1 BCO2 ADH5 MRPL16 MTIF2 GLUD1 MRPL10 SLC47A1 DHFR NDUFV2 NDUFV3 ACACB KIF17 CYC1 MRPL30 NINL
Column: Table1.xlsx-Table_S4-Unnamed_58
Caption: Click here for additional data file

Genes (44): NDUFA7 GCLM SLC43A2 OGDH MRPL15 CIAO1 ATP5MG SHMT1 APOB NR1D1 AKR1B10 MRPS30 NDUFAF3 SEPSECS UNC119B PRKAA2 NADK OAZ2 MRPL32 MRPL18 COX20 MMACHC NDUFV1 GCLC BCO2 MRPL12 MRPL14 RGL1 CYC1 ATP5PD SLC25A32 FDFT1 AGPAT3 MRPL16 CHKB ACOT4 NCOA1 PRKAG3 UQCR10 SLC22A2 SLC35D2 SLC35D1 MRPL11 NDUFV2
Column: Table1.xlsx-Table_S4-Unnamed_59
Caption: Click here for additional data file

Genes (45): PPARD FA2H PRKAG3 NDUFAF3 MTIF2 SLC22A2 MRPS30 COX4I1 MRPL58 PRKAA2 CYCS UQCR10 ATP5F1B NDUFV1 HIBADH MRPL12 SLC5A1 SLC19A1 CIAO1 MRPL41 MRPL15 TIMMDC1 DECR1 MRPL13 DAO SLC44A4 ACAT1 ACMSD SLC22A1 GRHPR MTIF3 MRPL14 SLC43A2 MRPS34 MRPS28 AASDHPPT MMACHC PEX11A TCN2 NDUFV2 SLC10A2 PLA2G6 APOB COX5A NDUFA9
Column: Table1.xlsx-Table_S4-Unnamed_60
Caption: Click here for additional data file

Genes (42): CHKB ACMSD MTMR4 MRPL54 NDUFA8 MRPS30 MRPL13 PLA2G6 SLC19A2 NDUFV1 HMGCL PTCD3 UQCRH MRPL12 NDUFAF1 MRPL15 FA2H SLC35D2 ETFA NADK NDUFA9 MRPS31 ADI1 SLC22A2 COX5A TSFM ATP5F1E NDUFA6 NCEH1 MOGAT2 ALDH6A1 CYCS PYCR3 AGPAT5 HSD11B1 SLC1A1 MRPS35 MRPL14 HMGCR MRPL4 NMNAT1 MRPL41
Column: Table1.xlsx-Table_S4-Unnamed_61
Caption: Click here for additional data file

Genes (41): HSD17B12 MTR GCLC MRPS30 MRPL16 SLC5A2 NDUFA8 NDUFA9 NDUFA5 MRPL12 ATP5F1D AASDHPPT MRPL21 NDUFAF1 MTMR14 ETFB SLC35D2 SQLE SLC1A2 ACO2 MRPL13 MRPL10 UQCRH SLC10A2 SLC22A1 CYB5A MRPL42 MRPS26 MRPL4 MTIF3 ECHS1 ARL6 PAH RXRA SLC5A11 ATP5MG SURF1 PPT2 SLC25A32 MRPL54 LDHB
Column: Table1.xlsx-Table_S4-Unnamed_62
Caption: Click here for additional data file

Genes (42): MRPL42 HSD11B2 SLC1A1 OXCT1 SQOR SLC3A1 MRPL13 NDUFA7 RGL1 OGDH SLC5A11 MMAA MRPL54 COX20 MRPL15 SURF1 PRKAA2 MKKS MRPL11 SLC5A3 DAO NUBPL MRPL12 CTRC HEXB ATP5MC3 COX14 MRPL22 ATP5F1B NCEH1 SLC22A1 ACO2 MRPL10 MRPL18 MRPL2 AGPAT1 NDUFA8 ATP5MG AFMID MTIF2 CYB5A NR1D1
Column: Table1.xlsx-Table_S4-Unnamed_63
Caption: Click here for additional data file

Genes (40): ATP5F1B MRPL40 PEX11A ATP5F1E ACACB MRPL10 MRPL14 CSAD COXFA4 COX20 SLC1A1 PPT2 MMAB TIMMDC1 SLC19A3 MRPL55 MRPL3 THEM4 MRPL54 ADI1 MRPS33 FA2H GCLM MOGAT1 NDUFA7 MRPS27 MMACHC MRPL58 NDUFV3 ECSIT CHST11 MRPL13 MMAA SLC3A1 OAZ1 MRPS30 SLC5A2 ACHE SLC5A11 COX7B
Column: Table1.xlsx-Table_S4-Unnamed_64
Caption: Click here for additional data file

Genes (39): IFT52 MMAB DECR2 TIMMDC1 DHTKD1 MTIF3 NNT MRPL55 MRPL1 PTCD3 SLC5A11 ARL3 NCEH1 NDUFA3 HIBADH CROT SLC44A4 ADH5 AGPAT3 SLC5A3 PAH COX7B MRPL10 MRPL54 AFMID PNPO MRPL11 ATP5F1E COX4I1 SLC3A1 TPK1 RGL1 CYC1 ATP5F1D SLC5A2 MRPL12 HMGCR MRPS24 NDUFA6
Column: Table1.xlsx-Table_S4-Unnamed_65
Caption: Click here for additional data file

Genes (41): MRPL58 OGDH MRPS25 IDH3B BBS7 MRPL2 MOGAT2 HSD17B12 MRPL21 ETFA MRPL10 ACAT1 MRPL13 MRPL55 COX4I1 COX11 PIP5K1B AUH SLC5A3 ATP5F1D OAZ2 SLC25A26 AACS SLC5A2 NDUFA2 PPARGC1A NDUFA6 NDUFV2 PPT2 CIAO1 SLC52A3 SLC19A3 MRPL16 MRPL11 SLC44A4 SLC3A1 MRPL15 TPK1 COX14 NDUFA5 PYCR3
Column: Table1.xlsx-Table_S4-Unnamed_66
Caption: Click here for additional data file

Genes (41): SLC17A1 MRPS22 SMPD2 DBT MRPL40 NDUFV3 SLC5A1 GCLM SLC52A3 UQCRFS1 HMGCL ETFA CIAO1 SLC25A26 PPARGC1A MRPS31 APOC3 PTCD3 ACMSD NUBPL PNPO PPARGC1B MRPL55 COX14 MTMR14 NDUFA5 MRPL11 MRPS30 SLC5A3 NINL NDUFV1 NDUFA1 MRPL22 MRPL58 MOGAT2 AGPAT1 RGL1 COX11 GPT MRPL54 ETFB
Column: Table1.xlsx-Table_S4-Unnamed_67
Caption: Click here for additional data file

Genes (38): ETFB MRPL10 GABPA MRPL11 GADD45GIP1 RXRA SLC25A26 SLC5A2 MRPL15 MRPL20 ATP5MC3 DHFR NDUFV3 ACACB MRPS23 HEXB MRPL12 PDZD11 CYC1 NDUFA9 APOC3 HIBADH ACMSD NUBPL SLC38A3 DLAT SLC44A4 HAO2 PTCD3 MTR HSD11B1 COX14 MED14 MRPL1 DECR1 COX6C PIP5K1B COXFA4
Column: Table1.xlsx-Table_S4-Unnamed_68
Caption: Click here for additional data file

Genes (39): MRPL28 PDZD11 MRPL58 MRPL55 NDUFA8 MOGAT2 HSD11B1 MRPL13 AGPAT3 SLC13A5 NDUFV2 SLC5A3 ATP5MC3 BBS7 PYCR3 DHFR LRPPRC MRPS30 MRPL20 GK CYC1 LCN12 COXFA4 LDHB OXCT1 IDH3A NDUFV3 NCOA1 MOGAT1 GADD45GIP1 HMOX2 SQOR NDUFA3 AKR1B10 AASS ECSIT MRPL49 MCEE PPARGC1A
Column: Table1.xlsx-Table_S4-Unnamed_69
Caption: Click here for additional data file

Genes (38): NNT SLC17A5 NDUFAF6 ECSIT THEM4 MRPL9 NDUFV2 MRPS28 MMAA LDHB NDUFA7 COX8A MTIF3 NDUFA3 MRPL54 SPTLC1 HEXB HAO2 NDUFV1 CSAD TCN2 MRPL11 PTCD3 PPARGC1B GPT SLC17A1 MRPL22 MRPS21 AKR1B10 MRPL58 HIBCH ACAT1 TECR CYC1 MRPL28 RHBG NDUFA2 HSD11B2
Column: Table1.xlsx-Table_S4-Unnamed_70
Caption: Click here for additional data file

Genes (38): PPARGC1B NDUFA2 HMGCL CROT UQCRQ SLC19A1 NDUFA9 IDH3B MTR NINL TCN2 AGK ACAD9 SLC17A1 FTCD MRPL47 PTCD3 ACADL CHST11 NDUFV1 MRPL58 SLC38A3 NMNAT1 DECR2 NNT NDUFA1 NDUFV2 MRPL12 MRPL30 SLC38A4 TIMMDC1 MOGAT1 MRPL24 ACAD8 MRPL22 SLC17A8 IQCB1 MRPL10
Column: Table1.xlsx-Table_S4-Unnamed_71
Caption: Click here for additional data file

Genes (36): NDUFC2 NDUFA1 RXRA DHTKD1 PPARGC1A SLC12A3 NMNAT1 MRPL24 MRPL30 TECR MRPL22 MRPL13 IDH3B GABPA NDUFA6 AACS NCOA2 SLC13A5 SLC25A32 SLC38A3 ST3GAL3 SPTLC3 NDUFV1 NDUFA9 BCKDHA MRPL55 UQCRFS1 NFYC SLC17A1 SQOR PTCD3 NDUFA8 PRKAR2A COX6C NDUFAF7 TFB2M
Column: Table1.xlsx-Table_S4-Unnamed_72
Caption: Click here for additional data file

Paper: PMC9893022 (part 6 of 7)
